Paper: PMC10721267
Gene lists read by software from the paper's tables and supplementary files (Rummagene). Names were converted to human gene symbols, whatever the organism studied; row order is not kept.

Column: jciinsight-8-167881-s158.xlsx-Table_S2-Unnamed_1
Caption: Supplemental tables 1-5
Genes (21): CXCR3 CD2 CCR6 TIGIT IL17A CD19 FAS NCAM1 CD40LG CCR7 FOXP3 CD38 CD4 CD8A CD14 CD69 CCR4 CD27 TNFRSF9 IL2 IL7R
